Paper: PMC11336758
Gene lists read by software from the paper's tables and supplementary files (Rummagene). Names were converted to human gene symbols, whatever the organism studied; row order is not kept.

Column: main.nxml-Table_2-Unnamed_2
Genes (9): CBY1 GPR35 NMUR2 OR10K2 OR2A25 SSTR2 WNT16 WNT2 WNT2B

Column: main.nxml-Table_3-Gene_Names
Genes (12): AP2A2 ASNSD1 GPR15 H6PD MUTYH MYADML2 RAVER1 SFRP2 SLCO2A1 TMEM25 VILL YTHDC1
